Paper: PMC9841769
Source: Rummagene, which extracts columns of genes from supplementary tables. Genes are given as human symbols even where the study used another organism, and not in the table's order.

Column: v1.xml-Table_3-Target
Genes (27): PRDM2, GSTP1, CEBPB, HOXA1, SMPD3, ETS2, RASSF1, NEFH, CCL20, BMP4, HIC1, DACH1, SOCS1, ZNF334, DAB2IP, ZNF154, SLC45A4, EMX1, CDH1, IFNGR2, RUNX3, APC, LITAF, SRC, TSPYL5, ZFP41, ZNF540

Column: v1.xml-Table_4-Target
Genes (40): EGFR, TTYH3, CDH1, DAPK1, GSTP1, CDH3, APOB, TWIST1, CNRIP1, AGXT, AHSG, PCLAF, VIM, RUNX3, CCND2, IMP3, PTEN, DCLK1, SERPIND1, F2, RASSF1, SFRP1, CDO1, HOXA1, MLH1, GATA5, EFHD2, ALDH8A1, SOX17, UCHL1, EBF1, MTHFD1, HOXA5, PHYHIPL, NEUROG1, HTATIP2, CDH13, GRIN2B, PYCARD, DLEC1
